Gene lists read by software from the paper's tables and supplementary files (Rummagene). Names were converted to human gene symbols, whatever the organism studied; row order is not kept.

Genes (528): ABCD4 ACTB ACTL6A ACTN4 ADAR AGO2 AHNAK AHSG AKAP8L ALB ALYREF ANKRD17 ANXA2 ARF4 ARGLU1 ARHGEF5 ARID1A ARID1B ATAD3A ATAD3B ATP2A2 ATP5F1C ATP5PO ATXN2 ATXN2L AZGP1 BCKDK BCL9L BLM C6orf132 CAD CAPRIN1 CARD19 CASC3 CASKIN2 CASP14 CAV1 CC2D1A CCAR2 CCNC CELF1 CENPF CETN3 CGGBP1 CHCHD3 CHD1 CKAP2 CKAP4 CKAP5 CLIC1 COLGALT1 CPSF1 CPSF4 CREBBP CSNK1A1 CSNK1E CSTA CTNNA1 CTNNB1 DARS1 DBT DCD DDX1 DDX17 DDX21 DDX39B DDX3X DDX41 DDX47 DDX5 DDX6 DECR1 DHX15 DHX29 DHX30 DHX9 DNAJA1 DNAJA3 DNAJB11 DNAJB6 DNAJC9 DPM1 DSG1 DSP DYNLL1 EEF1A1 EEF1E1 EFTUD2 EIF2B1 EIF2B2 EIF2B3 EIF2B4 EIF2B5 EIF2S1 EIF2S2 EIF2S3B EIF3A EIF3B EIF3C EIF3D EIF3E EIF3F EIF3G EIF3H EIF3I EIF3J EIF3K EIF3L EIF3M EIF4A1 EIF4A3 EIF4E EIF4G1 EIF4G2 EIF4G3 EIF6 ELAVL1 EMD EPN1 EPPK1 EPRS1 ERH ERLEC1 ERLIN1 EWSR1 EZR FABP5 FAM120A FAM168A FBL FLG FLG2 FLNA FLNC FMR1 FN1 FNTA FUBP3 FXR1 FXR2 G3BP1 G3BP2 GAPDH GIPC1 GPC1 GPHN GRN GTSF1 H2AC12 H3-4 H4C1 HADHA HBA1 HDLBP HELZ HERC2 HMGA1 HNRNPA0 HNRNPA1 HNRNPA2B1 HNRNPA3 HNRNPAB HNRNPC HNRNPD HNRNPDL HNRNPF HNRNPH1 HNRNPH3 HNRNPK HNRNPL HNRNPM HNRNPR HNRNPU HNRNPUL1 HNRNPUL2 HRNR HSD17B4 HSP90AA1 HSP90AB1 HSPA1A HSPA5 HSPA8 HSPA9 HSPB1 HSPD1 IARS1 IBTK IFFO2 IGF2BP2 IGF2BP3 ILF2 ILF3 IMMT ITGB4 KCTD12 KEAP1 KHDRBS1 KHSRP KIF23 KIFC1 KNL1 KPNA1 KPNA2 KPNA6 KPNB1 KPRP KRT1 KRT10 KRT14 KRT16 KRT18 KRT19 KRT2 KRT31 KRT5 KRT6A KRT7 KRT77 KRT8 KRT83 KRT9 LARP1 LARP4 LARP4B LARS1 LGALS3BP LIMA1 LMNA LMNB1 LMNB2 LRPPRC LRRC59 LSM12 LYZ MAGEB2 MAGOHB MAML1 MAP4 MAP7 MATR3 MCM2 MCM3 MCM3AP MCM4 MCM6 MCM7 MED14 MED17 MED6 MIS12 MLF2 MOV10 MRPL14 MRPS12 MRPS22 MRPS23 MRPS28 MRTO4 MSI2 MTHFD2 MTUS1 MVP MYH1 NCBP1 NCOA1 NEURL4 NFIC NONO NPM1 NT5DC2 NUCLEOLIN NUDCD3 NUDT21 NUFIP2 NUP153 NUP50 PABPC1 PABPC4 PABPN1 PAIP1 PARD3 PARP1 PBRM1 PCBP1 PCBP2 PCMT1 PEF1 PGAM5 PHGDH PLEC PLOD3 POLR2B POLR2E POLR2H POLRMT PPIA PPIB PPP1CC PPP1R13L PRC1 PRDX1 PRKAR2A PRKDC PRKRA PRPF19 PRPF8 PRRC2A PRRC2C PRSS1 PSMD3 PSPC1 PTBP1 PUF60 PUM1 PURA PYGM PYGO2 RACGAP1 RACK1 RALY RAN RANBP2 RARS1 RBBP4 RBM10 RBM12B RBM14 RBM33 RBM8A RBMX RCN2 RFC4 RMI1 RNMT RPA1 RPA2 RPA3 RPL10 RPL10A RPL11 RPL12 RPL13 RPL13A RPL14 RPL15 RPL17 RPL18 RPL18A RPL19 RPL21 RPL22 RPL22L1 RPL23 RPL23A RPL24 RPL26 RPL27 RPL27A RPL28 RPL29 RPL3 RPL30 RPL31 RPL32 RPL34 RPL35 RPL35A RPL36 RPL36A RPL36AL RPL37A RPL38 RPL4 RPL5 RPL6 RPL7 RPL7A RPL8 RPL9 RPLP0 RPLP2 RPS10 RPS11 RPS12 RPS13 RPS14 RPS15 RPS15A RPS16 RPS17 RPS18 RPS19 RPS2 RPS20 RPS21 RPS23 RPS24 RPS25 RPS26 RPS27 RPS28 RPS29 RPS3 RPS3A RPS4X RPS5 RPS6 RPS7 RPS8 RPS9 RPSA RRBP1 RTCB RTKN RTRAF RUVBL1 RUVBL2 S100A7 S100A8 SACK1B SACK1G SACK1H SAP18 SART3 SDC1 SDC4 SDF2 SDF2L1 SEC13 SEC16A SEC23B SEC24B SEL1L SERBP1 SF1 SF3B1 SF3B2 SF3B3 SFPQ SHCBP1 SLC25A1 SLC25A11 SLC25A22 SLC25A3 SLC25A5 SLC25A6 SMARCA4 SMARCA5 SMARCAL1 SMARCB1 SMARCC1 SMARCC2 SMARCD2 SMARCE1 SMN1 SMTN SNRNP200 SNRPB SNRPB2 SNRPD2 SRP14 SRP68 SRP72 SRP9 SRRT SRSF1 SRSF3 SRSF9 SSBP1 SSRP1 STAU1 STAU2 STRAP SUN1 SUPT16H SYNCRIP SYNE2 SYNE3 TAF15 TARDBP TCP1 TFAM TFCP2 TFG TIAL1 TIMM50 TJP1 TMEM201 TMPO TNRC6A TNRC6B TOP2A TOP3A TPM3 TRIM21 TRIM27 TRIM28 TTF2 TUBA1B TUBB TUBB4B TUT4 TWNK U2AF1 UBA52 UBAP2L UBP1 UPF1 UPF2 USP10 USP7 VCP WDR43 XRCC5 XRCC6 YBX1 YBX3 YLPM1 YTHDF2 YTHDF3 YWHAB YWHAE YWHAG YWHAH YWHAQ YWHAZ YY1 ZCCHC3
Column: oncsis20146x6.xls-Table_S1-Unnamed_1
Caption: Click here for additional data file

Paper: PMC4038388
